Paper: PMC12819042
Gene lists read by software from the paper's tables and supplementary files (Rummagene). Names were converted to human gene symbols, whatever the organism studied; row order is not kept.

Column: MGG3-14-e70201-s001.xlsx-Table_S3-Unnamed_0
Genes (14): CFTR, CYP2C19, CYP2C9, CYP3A5, CYP4F2, DPYD, G6PD, HLA-A, HLA-B, IFNL3, NUDT15, SLCO1B1, TPMT, UGT1A1

Column: MGG3-14-e70201-s001.xlsx-Table_S4-Gene
Genes (11): CYP2C19, CYP2C9, CYP3A5, CYP4F2, DPYD, G6PD, IFNL3, NUDT15, SLCO1B1, TPMT, UGT1A1
